Paper: PMC4236689 (part 4 of 4)
Source: Rummagene, which extracts columns of genes from supplementary tables. Genes are given as human symbols even where the study used another organism, and not in the table's order.

Column: s12918-014-0093-3-S1.xlsx-Sheet1-Topic40
Caption: loss and maximum likelihood approach in a space of the number of topics between **1**  Additional file 1: Table S1Top 300 genes that represent each topic  Click here for file
Genes (254): ACOT13, ACYP1, AKIP1, ALKBH2, ALKBH3, ANAPC11, AP2S1, ASMTL, ATP5IF1, ATP5ME, ATP5MK, ATP5PO, ATP6V0E1, ATP6V1D, ATP6V1F, AUP1, AURKAIP1, BCL7C, BLOC1S1, BOLA1, BOLA3, BORCS8, BUD23, C1GALT1C1, CFAP20, CHCHD3, CHCHD5, CHCHD6, CHID1, CHMP2A, CHURC1, CIAO2B, CISD1, CISD3, CMC1, CNIH4, CNPY2, COA3, COA8, COMMD6, COPS5, COPS9, COQ3, COX17, COX19, COX7C, CSRP2, CSTB, CUTA, DCTN3, DHRS7B, DNAJC15, DPY30, DTD1, DTYMK, DYNLRB1, EBNA1BP2, EDF1, EEF1D, EIF1B, ELOF1, EMC4, ENY2, EXOSC4, EXOSC5, FDX2, FIS1, FKBP11, FKBP2, FKBP3, FMC1, FUCA2, FXN, GADD45GIP1, GLRX3, GRPEL1, GSTA5, GUK1, H2AJ, HDDC3, HIKESHI, HINT2, HINT3, HMGCL, HMGN3, HSCB, HSPE1, IFT20, IGBP1, KGD4, KRTCAP2, LAGE3, LAMTOR5, LEPROTL1, LSM4, LSM7, LYRM2, MCEE, MCRIP2, MCTS1, MED29, MED31, METTL23, METTL5, MGMT, MICOS10, MIX23, MOCS2, MPC2, MPV17L2, MRPL1, MRPL11, MRPL13, MRPL14, MRPL16, MRPL18, MRPL19, MRPL20, MRPL21, MRPL22, MRPL23, MRPL24, MRPL27, MRPL28, MRPL32, MRPL35, MRPL36, MRPL38, MRPL42, MRPL49, MRPL53, MRPL54, MRPL55, MRPL57, MRPL58, MRPL9, MRPS12, MRPS16, MRPS17, MRPS18A, MRPS18B, MRPS23, MRPS24, MRPS25, MRPS28, MRPS30, MRPS33, MRPS34, MRPS35, MRPS7, MRPS9, MSRB1, NAA38, NDUFA12, NDUFA2, NDUFA6, NDUFA8, NDUFAB1, NDUFAF3, NDUFB10, NDUFB7, NDUFB8, NDUFC2, NDUFS3, NDUFS4, NDUFS7, NFU1, NME1, NSMCE1, NUDT7, PAM16, PDCD5, PDZD11, PEX7, PFDN1, PFDN2, PFDN5, PFDN6, PIGP, PMM1, POLD4, POLR1D, POLR2E, POLR2F, POLR2G, POLR2J, POMP, POP5, PPP1R14A, PSMA4, PSMB1, PSMB4, PSMC5, PSMD14, PSMG1, PSMG4, PTPMT1, RABAC1, RANGRF, ROMO1, RPA3, SAMM50, SCAND1, SEC11C, SF3B5, SKIC8, SLIRP, SNRNP25, SNRPD2, SPCS1, SRP14, SRP9, SSR2, SSU72, STOML2, SURF1, SVIP, SWI5, TAF10, TBCB, TEX261, TIMM10, TIMM13, TIMM21, TIMM8B, TIMM9, TM2D1, TM2D2, TM2D3, TMEM126A, TMEM126B, TMEM147, TMEM160, TMEM203, TMEM208, TMEM223, TMEM238, TOMM5, TOMM6, TOMM7, TRAPPC1, TRMT112, UBA5, UBL5, UBXN1, UCHL5, UQCR11, UQCRH, UROD, USE1, UXT, VAMP8, WASHC3, WDR83OS
